Paper: PMC12863513
Gene lists read by software from the paper's tables and supplementary files (Rummagene). Names were converted to human gene symbols, whatever the organism studied; row order is not kept.

Column: pone.0332881.s001.xlsx-Sheet1-Unnamed_1
Genes (7): SPARC, RBX1, PSMB10, HSBP1, CCL2, CRYAB, IFIT3
